Paper: PMC11447891
Gene lists read by software from the paper's tables and supplementary files (Rummagene). Names were converted to human gene symbols, whatever the organism studied; row order is not kept.

Column: CAS-115-3273-s016.xlsx-Sheet1-Supplementary_Table_S1
Genes (5): HNRNPD, HNRNPL, KHDRBS1, RBM15, SNRNP70

Column: CAS-115-3273-s003.xlsx-Sheet1-Supplementary_Table_S2
Genes (652): A2M, ABAT, ABCA5, ABCG1, ABCG4, ACRV1, ACSS1, ACTC1, ADAM15, ADAM33, ADAMTS4, ADAMTS7, ADGRB1, ADGRE1, ADHFE1, ADM2, AGT, AK4, AKAP5, AKR1E2, ALG10, ALOXE3, ALS2CL, AMBP, ANGPT4, ANGPTL2, ANKRD2, ANKRD6, AP1M2, APOBEC3C, APOBEC3F, APOBR, AQP11, ARC, ARHGAP19, ARL15, ARL5B, ARMH1, ARPP19, ARRDC4, ASMTL, ASPHD2, ATOH8, ATP11C, ATP1A2, ATP1A3, ATP1B2, ATP6V1G2, B4GALT1, B4GALT6, BAHCC1, BANK1, BCLAF3, BDKRB2, BEST3, BHLHE41, BICD2, BICDL1, BICRA, BMF, BRMS1L, C1orf116, C21orf91, C3orf80, C9orf43, CABYR, CACNA1G, CACUL1, CAMKV, CAPN5, CAPN6, CARMIL3, CASP10, CASTOR1, CCBE1, CCDC136, CCDC159, CCDC187, CCDC32, CCDC39, CCDC85A, CCL7, CCN4, CCN5, CCNE2, CCNG1, CCNP, CD247, CD248, CD300H, CD33, CD55, CD7, CD70, CDC37L1, CDC42EP5, CDH19, CDH6, CDK14, CDK16, CDKN1A, CDS1, CEBPA, CEND1, CENPB, CEP19, CEP97, CETP, CFAP44, CFAP69, CFI, CGN, CH25H, CHAC1, CHN2, CHRD, CHRM1, CHRM4, CHST14, CITED1, CLCNKB, CLDN1, CLEC2D, CLGN, CMKLR1, CNIH2, COL15A1, COL4A1, COL5A1, COXFA4L2, CPAMD8, CPEB4, CRB1, CRYAB, CSK, CTRC, CTSS, CXCL1, CXCL8, CXCR6, CYGB, CYP1A1, CYP3A7, CYP3A7-CYP3A51P, CYSRT1, DAB1, DACT3, DAND5, DBT, DEFB131B, DEPDC7, DHRS2, DICER1, DIP2B, DLG5, DMBT1, DNAJB13, DNAJC27, DNAJC28, DNTTIP2, DPYSL4, DYNC2LI1, EBF1, EBI3, ECM1, EDA2R, EDN1, EDN2, EFCAB7, EFHD1, EHF, EIF2S3B, EIF4EBP2, EIF5B, ELFN2, ELL2, EMC6, ENHO, EPCAM, EPDR1, EPHB3, EPHX4, EPN1, ERG, ERVV-2, ERVW-1, EVA1A, EVI5, EXTL2, F11R, FAM133A, FAM151B, FAM171B, FAM234B, FAM43A, FAM89A, FBXO2, FCGR2A, FCN2, FGF2, FGFBP1, FIBCD1, FLG, FMC1, FMOD, FOXP4, FRMD4A, FRMD5, FRS2, FRZB, FSD1L, G3BP2, GAL3ST4, GALNT12, GALNTL6, GANAB, GAS2L2, GBGT1, GCC2, GDA, GDF15, GDF5, GJB5, GLI1, GLO1, GMFG, GNG12, GNG3, GNG4, GOLGA2, GPAT3, GPR183, GPRC5C, GPRIN3, GPSM3, GRB10, GRB7, GREB1, GRIN2C, GRM3, GSTT2, H2AC13, H2BC11, H2BC5, HABP4, HAP1, HAPLN2, HAPLN3, HCFC2, HDX, HLF, HNF4A, HOXD4, HRK, HS6ST3, ID2, IFNE, IFT27, IGFBPL1, IGFL1, IGFN1, IL16, IL1RAP, IL21R, INHA, INHBE, INMT, INPP4B, INPP5D, INSM1, INSYN1, IQCN, IRAK1BP1, ISG15, ISM2, ITGA7, JAK2, JSRP1, KAT6B, KCND1, KCNE3, KCNH3, KCNH5, KCNIP4, KCNN1, KCNS3, KIAA0825, KIF1C, KIF3A, KLF2, KLHDC3, KLHL15, KLHL28, KLHL30, KLHL33, KNDC1, LAMP3, LAPTM5, LBHD2, LDLR, LGI3, LGR6, LIN7C, LIPE, LMF1, LMTK3, LOC102724334, LOC105369787, LOC105371216, LOC105372704, LOC112268016, LONRF2, LPCAT1, LPGAT1, LRG1, LRRC26, LXN, LY6D, LY75, LYST, MAFA, MAFB, MAL2, MAP1A, MAP6D1, MARCOL, MBD6, MCF2, MCF2L, MCFD2, MDK, MDM2, MED11, MEGF6, MERTK, MESD, MFSD2A, MICAL2, MIER3, MIGA1, MIOX, MKNK2, MME, MOB4, MOGAT1, MPP1, MPZ, MPZL3, MRPL33, MSRB3, MST1R, MSX1, MSX2, MT1E, MT1F, MTTP, MX2, MXRA5, MYBPHL, MYO16, MYRF, MYSM1, NAALADL2, NACAD, NACC1, NALCN, NATD1, NCOA7, NDFIP2, NDRG2, NECAB2, NECTIN4, NEK11, NEK7, NEUROG2, NHLRC1, NIPSNAP3B, NKG7, NMUR2, NOC3L, NOSTRIN, NOTUM, NOVA2, NPAS4, NPTX1, NR2E3, NR5A2, NTF4, NTNG2, NTRK1, NUPR1, NXF3, OASL, OGDHL, OGFR, OPRL1, OR4F16, OSBPL5, OTOF, OTUB2, P2RX1, P2RY2, P2RY6, P3R3URF-PIK3R3, PAG1, PAPPA2, PCED1B, PCK2, PCMTD1, PCNX3, PDE3B, PDE6G, PDGFA, PELP1, PGF, PHOSPHO1, PIK3IP1, PIK3R3, PILRA, PLA2G12A, PLAT, PLCL1, PLEKHA4, PLEKHG1, PLG, PLGLB2, PLIN5, PLS1, PMEPA1, POLK, POLR2D, POLR3GL, PPARG, PPDPFL, PPFIBP2, PPP1R14B, PPP2R2C, PPP2R5B, PRDM4, PRPF18, PRR16, PRRG2, PRRX1, PRSS8, PTAR1, PTBP2, PTCHD4, PTGER1, PTGS2, PTK6, PTPRE, PUDP, PYCARD, RAB11FIP2, RAB11FIP4, RAB17, RALA, RAPSN, RARRES1, RASD1, RASGEF1B, RASGRF2, RASGRP3, RASSF10, RASSF2, RASSF4, RB1, RBM24, RBM44, RBP1, RBP4, RDH10, RDX, RENBP, RESF1, RETREG1, RGL1, RGPD8, RGS19, RICTOR, RIMKLA, RND1, RND2, RORC, RPA4, RPS27L, RPS6KA4, RRAD, RRM2B, RTL5, RXFP1, RYR2, SAMD13, SAMD9, SATB1, SCAMP5, SCART1, SCML1, SCML2, SCN4A, SCNN1A, SEMA6B, SENP5, SERINC5, SERPINB5, SERPINB9, SERPINI1, SESN1, SESTD1, SH2D3A, SH3BGRL2, SHC4, SHISA4, SIRT4, SLC12A3, SLC16A2, SLC16A6, SLC19A2, SLC25A45, SLC29A3, SLC2A12, SLC34A3, SLC38A3, SLC40A1, SLC47A2, SLC4A8, SLC51A, SLC6A8, SLF1, SLIT2, SMIM24, SMPDL3A, SNPH, SNRNP27, SOCS1, SORBS1, SPARC, SPATA12, SPATA32, SPDYE2B, SPINK13, SPINK6, SPINT2, SPN, SREK1IP1, SRGN, SRRM3, ST6GALNAC2, STAG2, STARD5, STAT5A, STEAP2, STMN3, STOX1, STXBP5L, SULF1, SV2C, SYNE4, SYNGR3, SYPL2, SYT11, TBC1D10B, TBC1D10C, TBC1D32, TCN1, TCOF1, TEK, TFAP2E, THBS1, THRB, THSD1, TIGIT, TINCR, TLCD3B, TLE2, TLE6, TLR3, TLX2, TM6SF2, TMEFF2, TMEM106B, TMEM121, TMEM130, TMEM139, TMEM145, TMEM151A, TMEM154, TMEM156, TMEM198, TMEM216, TMEM40, TMEM74, TMEM86A, TMF1, TMOD2, TNFAIP3, TNFRSF10C, TNFRSF1B, TOMT, TP53INP1, TPM4, TRIB3, TRIM22, TRIM23, TRIM54, TRIM9, TRPC3, TRPV4, TRUB1, TSHR, TTC14, TULP1, UBA5, UBE2W, UBP1, UEVLD, UFL1, UHMK1, UMAD1, UNC5C, UNC5D, UNC79, UPK3B, USH1G, USH2A, VEPH1, VOPP1, VWA1, VWA5A, WNT1, WNT7B, XKR5, YPEL2, YPEL3, ZBED2, ZBTB18, ZBTB20, ZBTB41, ZCCHC3, ZDBF2, ZDHHC16, ZDHHC17, ZDHHC18, ZDHHC21, ZFYVE1, ZFYVE21, ZMAT3, ZNF292, ZNF616, ZNF664, ZNF845, ZW10

Column: CAS-115-3273-s017.xlsx-Sheet1-Supplementary_Table_S3
Genes (6): GAPDH, GDF15, GLO1, GNG12, MAN1A2, YBX1
